Paper: PMC5655893
Gene lists read by software from the paper's tables and supplementary files (Rummagene). Names were converted to human gene symbols, whatever the organism studied; row order is not kept.

Column: 12882_2017_Article_738.nxml--Gene
Caption: triplicate, and three housekeeping genes (UBC, YWHAZ, and SDHA) were used for normalization (Table **1**)  Primer sequences used in the analysisUBCYWHAZSDHACAV1CAV2CAVIN1CAVIN2CAVIN3
Genes (8): CAV1, CAV2, CAVIN1, CAVIN2, CAVIN3, SDHA, UBC, YWHAZ
